Source: Rummagene, which extracts columns of genes from supplementary tables. Genes are given as human symbols even where the study used another organism, and not in the table's order.

Genes (8): CCL19, CCL21, CCL5, CX3CL1, CXCL10, CXCL16, CXCL9, IL10
Column: v1.xml-Table_1-Gene_Name

Paper: PMC4718765
